Source: Rummagene, which extracts columns of genes from supplementary tables. Genes are given as human symbols even where the study used another organism, and not in the table's order.

Genes (11): C9, C2, C5, C7, C3, PLAC8, BBS9, SUPT20H, C6, C4A, C12orf57
Column: fpsyg-13-874765.nxml--Claustrophobic_tendency
Caption: more closely associated with the task-driven items, similar to the findings of Study 1 (**Table 3**)  Spearman correlation between claustrophobic tendency and need for digital space (Study 2)Item no.C1C2C3C4C5C6C7C8C9C10C11C12C13C14C15C16C17C18C19

Paper: PMC9260385
